Paper: PMC8497990
Source: Rummagene, which extracts columns of genes from supplementary tables. Genes are given as human symbols even where the study used another organism, and not in the table's order.

Column: fonc-11-745808.nxml--Gene_Symbol_s
Caption: generally illustrates the regulation of oncogene and antioncogene profiles at the DNA level ( **Table 1**)  The application of genomics for exploring the candidate biomarkers for ovarian cancerKPNA2LGALS4SCGB2A1FOXM1ITGB1BP3, COL3A1, COL5A2, COL15A1, TGFBI, DCN, LUM, MATN2, POSTN, EGFL6, ITGA1, COL1A2, LAMA2, GPC3, KRT23, VIT, HMCN1IGF-1R, HER3IGF1/PI3K/NFκB/ERK signaling pathwayCOMT, NLK, HMGI, ErbB-3, S100-α protein, ACBP, COUP-TFIIARL4Cp53COL11A1TMPRSS4, MASP1/3, SPC18, PSMB1, IGFBP2, CFI - encoding Complement Factor I, MMP9, ADAM-10LMX1BAIFM2, AKTIP, AXIN2, CASP5, FILIP1L, RBBP8, RGC32, RUVBL1, STAG3ASXL1, H3F3B, CDC73, TGF-beta receptor pathway members, YAP1-MAML2, IKZF2/ERBB4PIK3R3PKCι, PKCβ1, PKCγ, PKCξ, PKCθRNU6-135P, RNU61262P, VTRNA1-1, MCAM, genes belonging to SNAR gene familyCREB/ATF, NF-jB/Rel, STAT, Ets family transcription factorsEGR1, FOSBEFEMP1SPARCCD9GLUT-1AGR2CKBALDH1A2ALDH1A1CCNA1CDK1GSK-3αSTAT1STAT1, CXCL10, CREB1, MKNK1, MAP3K7, CFL1, PTK2, RIPK1, MYD88, CCL8, CCL7ARNTLCT45EGFL7, RASSF1RUNX3, CAMK2N1ARHGDIB, ARMCX2, COL1A, FLNA, FLNC, MEST, MLH1, NTS, PSMB9
Genes (21): STAT1, AGR2, SPARC, SCGB2A1, LMX1B, KPNA2, CCNA1, ALDH1A2, BMAL1, COL11A1, LGALS4, CD9, ALDH1A1, ARL4C, CDK1, CKB, CT45A1, FOXM1, PIK3R3, EFEMP1, SLC2A1
